Paper: PMC6361014
Gene lists read by software from the paper's tables and supplementary files (Rummagene). Names were converted to human gene symbols, whatever the organism studied; row order is not kept.

Column: ir-2018-00130.nxml--Gene
Caption: date, approximately 60 monogenic mutations associated with IBD and IBD-like colitis have been identified (**Table 2**)  List of Gene Mutations Associated with Monogenic Very Early-Onset IBD and IBD-like ColitisFOXP3IL2RASTAT1IL10RAIL10RBIL10TRIM22ADAM17COL7A1NOX1, DUOX2GUCY2CFERMT1IKBKGTTC7ACYBB, CYBANCF1, NCF2, NCF4LACC1G6PC3SLC37A4ITGB2CTLA4STXBP2XIAPSH2DIAMEFVHPS1,HPS4,HPS6STAT3MVKPLCG2BTK,PIK3R1ICOSLRBAIL21DKC1,RTEL1DOCK8CD40LGAICDACD3GZAP70, IL2RG,LIG4, ADA, CD3γ,CD3D, CD3ERAG2DCLREIX,DCLRE1CWASMASP2SKIV2L, TTC37
Genes (38): ADAM17 AICDA CD3G CD40LG COL7A1 CTLA4 DCLRE1C DOCK8 FERMT1 FOXP3 G6PC3 GUCY2C HPS6 ICOS IKBKG IL10 IL10RA IL10RB IL21 IL2RA ITGB2 LACC1 LRBA MASP2 MEFV MVK PIK3R1 PLCG2 RAG2 RTEL1 SLC37A4 STAT1 STAT3 STXBP2 TRIM22 TTC7A WAS XIAP
